Paper: PMC7504244
Source: Rummagene, which extracts columns of genes from supplementary tables. Genes are given as human symbols even where the study used another organism, and not in the table's order.

Column: WJG-26-5223.nxml--Components
Caption: tested in various cancer cell types, which are discussed in the following section (Table **2**)  Potential therapeutic approaches to impair stress granule function in cancer cellsG3BP1DDX3G4DNAangiogeninAMPKmTORC1SIRT6HDAC6HuRRBFOX2Microtubules
Genes (32): ANG, ATXN2, BAG3, CAPRIN1, CELF2, DDX3X, ELAVL1, EP300, FMR1, G3BP1, G3BP2, HDAC6, JMJD6, KHSRP, MTOR, PABPC1, PDCD4, PRMT1, PRMT5, RACK1, RBFOX2, SIRT6, TARDBP, TIA1, TIAL1, UBAP2L, ULK1, ULK2, USP10, VCP, ZFP36, ZFP36L1

Column: WJG-26-5223.nxml--Target
Genes (6): ANG, DDX3X, G3BP1, HDAC6, RBFOX2, SIRT6
